Paper: PMC4636226 (part 1 of 18)
Source: Rummagene, which extracts columns of genes from supplementary tables. Genes are given as human symbols even where the study used another organism, and not in the table's order.

Column: pone.0141171.s005.xls-result_counts-Input
Caption: This file includes count-based expression data (matrix_counts) and the comparison matrix inputs for DESeq analysis and an overview of the results.(XLS)  Click here for additional data file
Genes (1499): AAGAB, AAK1, AARSD1, ABCA7, ABCF3, ABCG1, ABI3, ABTB1, ACAA2, ACADM, ACAP3, ACAT1, ACIN1, ACO2, ACSL3, ACSL5, ACTB, ACTN1, ACTN4, ACTR2, ACTR3, ADA, ADAP1, ADGRG1, ADNP, ADNP2, ADPRS, AFF4, AGK, AGTRAP, AHCTF1, AHCY, AIFM1, AK2, AKAP13, AKAP8, AKNA, AKR1A1, ALDH18A1, ALDOA, ALG1, ALG8, ANAPC11, ANAPC2, ANKHD1, ANKMY1, ANKRD11, ANKRD12, ANKRD13D, ANKRD44, ANO9, ANP32E, ANXA2, ANXA4, ANXA5, ANXA6, AOAH, AP1G1, AP1S1, AP2B1, AP2M1, AP2S1, AP5M1, AP5Z1, APBB1, APMAP, APOBEC3C, APOBEC3G, APOL1, ARF3, ARFGAP1, ARHGEF1, ARHGEF18, ARHGEF7, ARID1B, ARID4B, ARID5A, ARIH1, ARL5A, ARL6IP5, ARL6IP6, ARMH1, ARPC1B, ARPC2, ARPC3, ARPC4, ARPC5, ARRDC2, ASAH1, ASB1, ASB6, ASB8, ASXL1, ATG16L1, ATG16L2, ATG4D, ATG9A, ATOSA, ATP2B1, ATP2B4, ATP5F1B, ATP5F1C, ATP5F1E, ATP5MC3, ATP5MK, ATP5PB, ATP5PD, ATP5PF, ATP6V0E1, ATP6V1D, ATPAF1, ATXN1L, ATXN7, B2M, B4GALT1, BACH2, BAG1, BAG3, BANF1, BATF, BAZ2A, BBX, BCL11B, BCL2L1, BCL2L13, BCL3, BCL9L, BCLAF1, BEX4, BICRA, BID, BLVRA, BMAL1, BNIP3L, BPTF, BRD1, BRD4, BRD9, BRK1, BROX, BRPF1, BRPF3, BRWD1, BSDC1, BSG, BST2, C12orf75, C16orf54, C1orf52, CACTIN, CACYBP, CALR, CAMK2D, CAMK4, CANX, CAP1, CAPN1, CAPN2, CAPNS1, CAPZB, CARD16, CARD19, CARMIL2, CASP1, CASP4, CASP7, CBFB, CCAR1, CCDC137, CCDC167, CCDC28A, CCDC57, CCDC71, CCDC85B, CCDC88C, CCDC90B, CCNL1, CCNL2, CCNT1, CCNT2, CCR4, CCR7, CCT5, CCT6A, CCT7, CD244, CD28, CD320, CD38, CD5, CD53, CD55, CD63, CD79B, CDC42EP3, CDC42SE1, CDK10, CDK11A, CDK12, CDK13, CDK16, CDK17, CDK2AP1, CDK2AP2, CDK5RAP1, CDK9, CDKN1B, CDKN1C, CDR2, CEBPZ, CELF1, CELF2, CEMIP2, CENPT, CERK, CFAP410, CFDP1, CFL1, CHCHD3, CHD1, CHD2, CHD3, CHD8, CHERP, CHKB, CHMP2A, CHMP4A, CHMP4B, CHMP5, CHORDC1, CHP1, CHST12, CHST2, CHTOP, CIAO2A, CIRSR, CISD3, CKS1B, CLASRP, CLIC3, CLK1, CLK3, CLK4, CLN3, CLN6, CLPTM1L, CLSTN3, CMPK2, CMSS1, CMTM3, CNDP2, CNOT6L, CNST, CNTRL, COG1, COMMD8, COMT, COP1, COPB2, COPS6, COPZ1, COQ8A, CORO1A, CORO7, COTL1, COX5A, CPSF1, CREBBP, CREBZF, CRELD2, CREM, CRKL, CRLF3, CRNKL1, CRTC2, CRY2, CSGALNACT2, CSNK1D, CSRP1, CSTB, CTC1, CTDSPL2, CTNNB1, CTNNBL1, CTSC, CTSD, CTSH, CTSZ, CUEDC2, CUL2, CUL3, CUL5, CWF19L1, CXCR4, CYB5R4, CYC1, CYRIB, CYTH1, DAD1, DBF4, DBI, DCAF15, DCAF16, DCAF8, DCPS, DCTN4, DCTN6, DCTPP1, DDOST, DDX24, DDX27, DDX3X, DDX56, DDX6, DDX60, DECR1, DEK, DENND4B, DENND6A, DENR, DERA, DGCR2, DGKA, DGKD, DHRS3, DHX15, DHX30, DHX36, DHX38, DHX40, DHX8, DHX9, DIABLO, DIP2A, DIS3, DIS3L2, DLG1, DLST, DMAP1, DMTF1, DNAJA2, DNAJB11, DNAJB14, DNAJB2, DNAJC1, DNAJC10, DNAJC2, DNASE2, DNMT3A, DNPH1, DOCK10, DOCK9, DOK2, DPH1, DPM2, DPP3, DPP8, DRAP1, DTX3L, DTYMK, DUS3L, DUSP11, DUSP23, DUT, DYNC1LI2, DYNLL1, DYNLRB1, EAF2, EBNA1BP2, ECH1, ECHS1, EDC4, EEIG1, EGLN1, EGLN2, EIF1AX, EIF1B, EIF2AK2, EIF2AK3, EIF2B5, EIF3I, EIF4A1, EIF5, ELF4, ELK4, ELMO1, EML4, ENO1, ENO3, ENTPD4, EPC1, EPSTI1, ERAP1, ERCC3, ERCC5, ERCC6L2, ERP44, ERVK3-1, ETF1, ETFA, EXOSC2, EZH1, EZR, FABP5, FAM120A, FAM133B, FAM168B, FAM177A1, FAM193A, FAM193B, FAM76B, FANCA, FASN, FASTK, FBRSL1, FBXL3, FBXL8, FBXO11, FBXO3, FBXO34, FBXO6, FCER1G, FCGR3A, FCHO1, FCHSD1, FCHSD2, FCRL3, FDPS, FERMT3, FGD3, FGR, FH, FHIP1B, FHIP2B, FHIT, FIBP, FKBP1A, FKBP3, FLT3LG, FLYWCH1, FMC1-LUC7L2, FNBP4, FOXJ3, FOXK1, FOXO1, FOXP1, FRYL, FSAF1, FUBP1, FYB1, FZR1, G3BP2, GABARAPL1, GADD45A, GALM, GALNT2, GAPDH, GBP1, GBP4, GDI2, GET3, GGA3, GGCT, GHITM, GIGYF2, GLB1, GLIPR2, GLRX3, GMEB2, GMFG, GMPR2, GMPS, GNAI2, GNAQ, GNB2, GNG2, GNG5, GNL3, GNLY, GNPTAB, GNS, GOLGA8B, GOLT1B, GON4L, GOSR1, GOT2, GPATCH8, GPCPD1, GPI, GPN2, GPR132, GPR18, GPR183, GPS2, GRAMD1A, GRAP, GRAP2, GRN, GRWD1, GSDMD, GSK3A, GSPT1, GSR, GSTO1, GSTP1, GTF3C2, GTF3C6, GTPBP4, GZMA, GZMB, GZMH, H2AZ1, H2BC12, HACD4, HAUS1, HBP1, HCLS1, HDAC10, HDDC2, HDGF, HDLBP, HEBP2, HECTD1, HELZ2, HENMT1, HERC1, HERC3, HERC5, HERC6, HEXB, HGS, HIF1A, HIGD1A, HIKESHI, HIP1R, HIPK1, HIVEP1, HM13, HMGN4, HMOX1, HNRNPA1L2, HNRNPA2B1, HNRNPA3, HNRNPH1, HNRNPR, HPRT1, HPS3, HPS4, HSP90B1, HSPA9, HTATIP2, HUS1, IBTK, ICMT, IDH2, IDI1, IER3IP1, IFI16, IFI27, IFI27L2, IFI35, IFI44, IFI44L, IFI6, IFIH1, IFIT1, IFIT3, IFIT5, IFITM1, IFITM2, IFITM3, IFNGR1, IFRD1, IFT25, IKZF5, IL11RA, IL12RB1, IL16, IL17RA, IL2RG, IL32, IL4R, IL6ST, ILF3, ING3, ING5, IP6K1, IP6K2, IQGAP1, IQSEC1, IREB2, IRF2, IRF2BP2, IRF7, IRF9, IRS2, ISCA1, ISG15, ISG20, ISOC2, IST1, ITCH, ITGAL, ITGB2, ITGB7, ITM2C, ITPA, ITPKB, JCHAIN, JMJD1C, JMJD6, JOSD1, JPT1, JUND, KANSL2, KANSL3, KARS1, KAT5, KAT6A, KBTBD2, KCNQ1, KCTD2, KCTD5, KDELR1, KDELR2, KDM2A, KDM3A, KDM3B, KDM6A, KDM6B, KHNYN, KIAA0930, KIAA2013, KIF21B, KLF16, KLF3, KLF6, KLHDC2, KLHL24, KLHL36, KLRD1, KLRG1, KMT2D, KMT2E, KRAS, KRR1, KRTCAP2, LAG3, LAMP3, LAMTOR2, LAMTOR3, LAP3, LASP1, LAT, LCP1, LEPROTL1, LGALS1, LGALS3, LGALS3BP, LGALS9, LIME1, LIMK2, LIMS1, LMAN1, LMAN2, LMBR1L, LPCAT1, LPIN1, LPXN, LRCH4, LRRC37B, LSG1, LSM10, LTBP3, LTO1, LTV1, LUC7L, LUC7L3, LY6E, LYPD3, LYPLA1, LYPLA2, LYRM1, M6PR, MADD, MAFK, MAML1, MAML2, MAN1A1, MAN2A2, MAN2C1, MAP2K7, MAP3K14, MAP3K3, MAP4K4, MAPK8, MAPK8IP3, MAPK9, MAPKAPK3, MARF1, MAU2, MAX, MBD5, MBIP, MCM4, MCTS1, MDH1, ME2, MEA1, MED13L, MED15, MED17, MED28, MED6, MEF2D, MEPCE, METTL16, METTL21A, MFSD1, MGAT4A, MGAT5, MIB2, MIDEAS, MIS12, MLEC, MLLT3, MLXIP, MON1B, MORC3, MPDU1, MPHOSPH10, MPHOSPH9, MPP7, MPRIP, MRNIP, MRPL14, MRPL24, MRPL38, MRPL51, MRPS11, MS4A7, MSI2, MSN, MSRB1, MT2A, MTCH2, MTERF4, MTFP1, MTHFD1, MTMR3, MTMR6, MUTYH, MX1, MX2, MXI1, MYCBP, MYD88, MYL12A, MYL12B, MYL6, MYL6B, MYO15B, MYO1F, MYO1G, MZB1, NAA16, NAA38, NABP2, NACC1, NADK, NAXD, NCAPD2, NCKAP1L, NCOA3, NCOA5, NDEL1, NDST2, NDUFA11, NDUFA12, NDUFA8, NDUFAF3, NDUFB10, NDUFB3, NDUFB5, NDUFB6, NDUFS6, NECAP1, NEDD8, NELFA, NEMF, NFE2L2, NFKB1, NFKB2, NFRKB, NFX1, NGDN, NHERF1, NIPBL, NISCH, NLRC5, NLRP1, NMI, NNT, NOAZFP, NOL11, NOL4L, NOL6, NOL8, NOP10, NOP2, NOP58, NPDC1, NPIPB3, NPIPB4, NPIPB5, NQO2, NR1D2, NR1H2, NR2C2, NR3C1, NR4A2, NRDC, NT5C3A, NTPCR, NUCB1, NUDT16L1, NUDT5, NUFIP2, NUMA1, NUP153, NUP54, NUTF2, NXF1, OAS1, OAS2, OAS3, OASL, OAZ1, OFD1, OGA, OGDH, OGT, OPTN, OS9, OSBP, OSER1, OSTC, OSTF1, OSTM1, OTUD4, OXCT1, OXNAD1, P4HB, P4HTM, PA2G4, PAG1, PAICS, PAM16, PAN3, PAPSS1, PARK7, PARP1, PARP12, PARP4, PARP6, PARP9, PASK, PATZ1, PCED1A, PCF11, PCIF1, PCK2, PCMT1, PCNA, PCNX1, PCNX3, PDAP1, PDCD10, PDCD2, PDCD4, PDCD5, PDE4D, PDE6D, PDE7A, PDIA3, PDIA4, PDIA6, PDLIM2, PDP1, PDS5B, PEA15, PER1, PFKFB3, PFKP, PFN1, PGAM1, PGD, PGGHG, PGLS, PGRMC2, PHB1, PHC1, PHC3, PHF10, PHF12, PHF2, PHF3, PHPT1, PHRF1, PIAS1, PIGG, PIK3AP1, PIK3CA, PIK3CD, PIK3IP1, PIK3R1, PILRB, PIP4K2A, PIP4P1, PIP5K1A, PITPNA, PKD1, PKM, PLA2G6, PLAAT4, PLCD1, PLCG1, PLEK, PLEKHA2, PLEKHJ1, PLGRKT, PLK3, PLSCR1, PMVK, PNKD, PNN, PNPLA2, PNPLA8, POC1B, POLR2G, POLR3E, POLRMT, PPA1, PPAN, PPARD, PPIA, PPIB, PPID, PPIG, PPM1A, PPM1B, PPM1G, PPP1CA, PPP1CB, PPP1CC, PPP1R14B, PPP1R35, PPP1R7, PPP2R2A, PPP3CB, PPP4R3A, PRCP, PRDM1, PRDM2, PRDX1, PRDX3, PRDX4, PRDX5, PRELID1, PRF1, PRKAG2, PRKCQ, PRP4K, PRPF38B, PRPF39, PRPS2, PRR13, PRR5, PRR5L, PRRC2B, PRRC2C, PRTN3, PSAP, PSENEN, PSMA5, PSMB1, PSMB10, PSMB3, PSMB6, PSMC4, PSMC5, PSMD12, PSMD13, PSMD14, PSMD2, PSMD4, PSMD8, PSME1, PSME2, PSME4, PTAR1, PTCD3, PTGER2, PTMS, PTOV1, PTP4A2, PTPA, PTPN18, PTPN9, PTPRCAP, PTTG1, PWP2, PYCARD, QRICH1, R3HDM2, RAB11FIP4, RAB21, RAB27A, RAB29, RAB30, RAB37, RAB8B, RABGGTB, RAC2, RAE1, RAF1, RALB, RALY, RANBP2, RANBP3, RANGAP1, RAPGEF6, RASGRP2, RASSF3, RB1, RB1CC1, RBBP6, RBBP7, RBCK1, RBM12, RBM22, RBM23, RBM25, RBM26, RBM27, RBM33, RBM34, RBM38, RBM39, RBM5, RBMX, RCE1, REEP5, RELA, RERE, REV1, REXO1, RFC1, RFNG, RGCC, RGS19, RGS3, RHOA, RHOB, RHOC, RHOH, RHOT1, RHOT2, RMP64, RNASEH2B, RNASEK, RNF125, RNF126, RNF138, RNF166, RNF167, RNF181, RNF216, RNF25, RNF4, RNF44, RNMT, RNPEP, ROCK1, RORA, RPA1, RPAIN, RPL7L1, RPN1, RPN2, RPS27L, RPS6KA1, RPS6KB1, RRAGC, RRAS, RRM2, RRN3, RSAD2, RSBN1, RSF1, RSL1D1, RSRC2, RTN3, RUVBL1, RWDD4, RYK, S100A10, S100A11, S100A4, S100A6, S1PR1, SAFB2, SAMD3, SAMD9L, SAMHD1, SAMSN1, SAP30BP, SAR1A, SARAF, SART3, SATB1, SBNO2, SC5D, SCAF1, SCAF4, SCML4, SCP2, SDCBP, SDF2L1, SDHC, SEC11A, SEC11C, SEC13, SEC14L2, SEC24B, SEC31A, SEC61A1, SEC61G, SECISBP2, SECISBP2L, SELENOO, SEMA4D, SERINC1, SERINC5, SERPINB6, SESN1, SESN3, SET, SETD1A, SETD1B, SETD2, SETD3, SF1, SF3A1, SFI1, SFPQ, SFSWAP, SFXN1, SGSH, SGSM2, SGTB, SH2D3A, SH3BGRL, SH3BGRL3, SHFL, SHISA5, SHKBP1, SHMT2, SIGMAR1, SIK1, SIK3, SIN3A, SIN3B, SINHCAF, SIRAL2, SIRT1, SIRT2, SIRT7, SKA2, SKI, SLA, SLAMF6, SLAMF7, SLC12A6, SLC20A1, SLC25A11, SLC25A20, SLC25A28, SLC25A36, SLC25A37, SLC25A45, SLC25A46, SLC2A3, SLC35A4, SLC35B2, SLC38A10, SLC38A2, SLC39A1, SLC5A6, SLC66A3, SLC7A6, SLC8B1, SLU7, SMAD4, SMAD7, SMCR8, SMG6, SMIM30, SMIM7, SMNDC1, SMPD4, SMS, SMYD5, SNAPIN, SNRK, SNRNP25, SNRNP70, SNRPA1, SNRPN, SNX17, SNX3, SON, SP100, SP110, SP140, SPATA13, SPATS2L, SPCS1, SPCS2, SPEN, SPG21, SPN, SPNS1, SPOCK2, SPON2, SPPL2B, SPTBN1, SPTLC2, SQOR, SQSTM1, SRCAP, SREBF1, SREK1, SRF, SRM, SRP68, SRRM1, SRRM2, SRRT, SRSF11, SRSF2, SRSF6, SRSF7, SSBP2, SSR3, SSRP1, STARD3NL, STAT1, STAT3, STK10, STK4, STMN1, STMN3, STOM, STOML2, STRADA, STRADB, STT3A, SUCLG1, SUN1, SUPT7L, SUPV3L1, TADA3, TAF12, TAF1D, TALDO1, TAMALIN, TARDBP, TBC1D1, TBC1D10A, TBC1D15, TBC1D2B, TBCA, TBCB, TCEA1, TCERG1, TCF20, TCP11L2, TECPR1, TENT4B, TESC, TEX264, TFDP1, TFG, TFIP11, TGFBR2, TGIF1, TGIF2, THAP5, THAP7, THOC7, THRA, THRAP3, THUMPD1, THUMPD3, TIAM1, TIGIT, TIMM10B, TIMMDC1, TLE3, TLE4, TLK1, TLK2, TLN1, TM7SF3, TMC8, TMED10, TMED2, TMED3, TMED9, TMEM106C, TMEM126B, TMEM131L, TMEM138, TMEM147, TMEM214, TMEM230, TMEM245, TMEM258, TMEM259, TMEM63A, TMF1, TMOD3, TMSB4X, TMX1, TNFRSF10B, TNFRSF25, TNFSF10, TNIK, TNK2, TNRC18, TOE1, TOMM70, TOR1AIP1, TOR2A, TOR3A, TP53BP2, TPCN1, TPM3, TPP1, TPST2, TRABD, TRABD2A, TRADD, TRAF1, TRAFD1, TRAPPC1, TRAPPC14, TRAPPC3, TRERF1, TREX1, TRIM13, TRIM14, TRIM25, TRIM69, TRIP4, TRMO, TRMT1, TRMU, TSHZ1, TSPAN17, TTC1, TTC3, TTC38, TUBA1B, TUBA4A, TUBGCP6, TUG1, TUT4, TXK, TXN, TXNDC12, TXNDC15, TXNDC5, TYMP, U2AF1L4, U2SURP, UBA3, UBE2B, UBE2H, UBE2J1, UBE2L3, UBE2L6, UBE2O, UBE2V2, UBE3A, UBL5, UBR7, UCHL5, UHRF2, UNC93B1, UNK, UPF1, UQCR10, UQCRC1, UQCRH, USB1, USF1, USP11, USP15, USP16, USP18, USP19, USP20, USP22, USP3, USP34, USP36, USP47, USP7, UTRN, UXS1, VAMP1, VAMP5, VAMP8, VASP, VDAC3, VIRMA, VPS26B, VPS26C, VPS37B, VPS4B, VTI1A, WARS1, WASHC2A, WBP1, WBP11, WBP1L, WDR1, WDR20, WDR33, WDR43, WDR48, WDR74, WDR82, WHAMM, WTAP, WWP1, XAB2, XAF1, XPOT, XRCC5, YARS1, YIF1A, YIF1B, YIPF1, YJU2, YJU2B, YLPM1, YPEL3, YPEL5, YTHDF1, YWHAH, YWHAQ, ZBED5, ZBP1, ZBTB17, ZBTB18, ZBTB25, ZBTB35, ZBTB7A, ZC3H12D, ZC3H7A, ZFYVE27, ZMAT5, ZMIZ2, ZMYM2, ZNF160, ZNF217, ZNF263, ZNF274, ZNF276, ZNF3, ZNF316, ZNF317, ZNF331, ZNF362, ZNF395, ZNF506, ZNF548, ZNF644, ZNF687, ZNF830, ZNFX1, ZRANB1, ZSCAN18, ZSCAN25, ZXDC, ZZEF1

Column: pone.0141171.s005.xls-results_0_01_ALL_ENSG-CONvSLE
Caption: This file includes count-based expression data (matrix_counts) and the comparison matrix inputs for DESeq analysis and an overview of the results.(XLS)  Click here for additional data file
Genes (209): ABCF3, ADGRG1, AFMID, AIM2, ANAPC5, ANKRD9, ANXA4, AOAH, APOBEC3C, ARHGEF3, ARSD, ASCL2, ASTL, BCAS1, BCL2L1, BCL2L14, BIVM, BST2, C4orf33, CAPN14, CAPN2, CARD16, CARMIL3, CASP1, CASP4, CBFB, CCDC9, CCR9, CD320, CD38, CDKN2B, CEACAM1, CGREF1, CHMP5, CHRNB1, CLIC3, CMPK2, CNNM3, COL1A1, COPZ2, COQ8A, COX10, CRY1, CSNK1D, CTH, CTSC, CX3CR1, CXCL13, CYP2J2, CYP4F22, CYP4V2, DCUN1D3, DDX27, DDX60, DENND2C, DLGAP1, DTX3L, EIF2AK2, ENO1, EPAS1, EPSTI1, ERICH3, ETV7, FADS3, FAM120A, FAR2, FASN, FBXL8, FBXO6, FCER1G, FGR, FUCA2, GBP1, GCSAML, GDF7, GJC2, GMPR, GNGT2, GPR18, GPR34, GTSF1, GZMB, H2BC12, H2BC5, HACD4, HDX, HERC5, HERC6, HIC2, HSPA2, IFI27, IFI35, IFI44, IFI44L, IFI6, IFIH1, IFIT1, IFIT3, IFITM1, IGFL2, IKZF4, IL21R, IL4, ISG15, KDM6B, KLHDC7B, KRT86, LAG3, LAMP3, LGALS3BP, LGALS9, LMNTD2, LPAR3, LRRC20, LSM14A, LY6E, MAPKAPK3, ME2, MICB, MLC1, MRPS18B, MT3, MTHFD1L, MX1, MYL12A, N4BP3, NALF2, NCEH1, NEFH, NEXN, NFKBID, NQO1, NRDC, NT5C3A, OAS1, OAS2, OAS3, OTOF, OXT, PARP9, PDGFRB, PDZD2, PFKP, PHRF1, PLAT, PLEKHH2, PLK3, PLSCR1, PNPT1, PRF1, PRSS36, PSME2, PTGER2, PTGER3, QSOX2, RAB3A, RAC3, RGCC, RHOT1, RSAD2, SAMD3, SAMD9L, SART3, SCARF2, SEC14L2, SEMA4C, SEMA7A, SERPINB6, SIK3, SKIL, SLAMF7, SLC25A29, SLC29A1, SLC35B3, SP100, SP110, SP140, SPAG4, SPAG6, SPATA2L, SPATS2L, SPDYA, SPON2, SPTBN4, SRD5A1, STAT1, STRADB, SUSD1, TFDP1, TLR5, TM6SF1, TMEM126B, TMEM273, TRAFD1, TREX1, TSHZ3, TYMP, UBA3, UBE2L6, UEVLD, USP18, USP36, VIT, WNT11, XAF1, XPOT, ZFP37, ZNF506, ZSCAN22

Column: pone.0141171.s005.xls-results_0_01_ALL_ENSG-CONvSLE_f
Caption: This file includes count-based expression data (matrix_counts) and the comparison matrix inputs for DESeq analysis and an overview of the results.(XLS)  Click here for additional data file
Genes (766): ABCF3, ABTB1, ACAA2, ACAT1, ACSL5, ACTA2, ACTR5, ADAMTS1, ADCY4, ADGRG1, AFMID, AGPAT2, AHCY, AIDA, AIM2, AK2, ALG14, ANKHD1, ANKRD11, ANKRD9, ANXA2, ANXA4, ANXA5, AOAH, AP1S1, AP2M1, APBB3, APOBEC3C, APOBEC3G, ARF3, ARFGAP1, ARHGAP18, ARHGEF18, ARHGEF3, ARHGEF7, ARL6IP5, ARL6IP6, ARPC1B, ARPC3, ARPC5, ARSD, ASCL2, ASIC3, ASTL, ASXL1, ATG16L1, ATG2A, ATG4D, ATG9A, ATP5F1C, ATP5MK, ATP5PF, ATP6V0E1, ATP6V0E2, ATP6V1C2, ATPAF1, B4GALT2, BAG1, BANP, BATF, BCAS1, BCL2L1, BCL2L13, BCL2L14, BCL9L, BIVM, BMAL1, BNIP3L, BRD1, BRF1, BST2, BTBD19, BZW2, C1QC, C1QTNF12, C1orf216, C4orf33, CACNA1D, CACTIN, CALML6, CALR, CANX, CAP1, CAPN14, CAPN2, CARD16, CARMIL3, CASP1, CASP4, CBFB, CBX3, CBX6, CCDC157, CCDC183, CCDC9, CCNA1, CCNL2, CCR9, CD151, CD320, CD33, CD38, CD53, CD58, CDCA7, CDHR5, CDK16, CDKN2B, CEACAM1, CEND1, CFAP410, CFAP97, CFDP1, CFL1, CGREF1, CHCHD3, CHERP, CHMP5, CHP1, CHRNB1, CIAO2A, CKS1B, CLIC3, CLN3, CLN8, CMKLR1, CMPK2, CNNM1, CNNM3, CNOT10, CNTD1, COL1A1, COMMD8, COMT, COPZ1, COPZ2, COQ8A, CORO7, COX10, COX11, COX5A, CRY1, CSNK1D, CSTB, CTH, CTNNBL1, CTSC, CTSS, CUEDC2, CWC27, CX3CR1, CXCL10, CXCL13, CYFIP2, CYP2D6, CYP2J2, CYP4F22, CYP4V2, CYRIB, CYTH1, D2HGDH, DAD1, DBH, DCHS2, DCLRE1A, DCTD, DCTPP1, DCUN1D3, DDX27, DDX51, DDX56, DDX60, DEK, DENND2C, DENR, DEPDC5, DHRS4, DHRS4L2, DHX30, DIS3L2, DLGAP1, DMAP1, DNAH17, DNASE2, DRAP1, DRD4, DRG1, DTX3L, DUOX2, DUS3L, DUSP23, DVL1, DYNC1LI2, DYNLL1, DYNLT4, E4F1, EAF2, EBLN2, ECHS1, EEF2K, EGFL6, EGLN2, EIF2AK2, EIF3I, EME2, ENO1, ENPP3, EPAS1, EPHB2, EPHX3, EPSTI1, ERCC8, ERICH3, ERP44, ERVK3-1, ESS2, ESYT2, ETFA, ETV7, EXD3, FADS3, FAM120A, FAM204A, FAR2, FASN, FBRSL1, FBXL8, FBXO6, FCER1G, FCGR3A, FCRLB, FGR, FIBP, FKBP1A, FLYWCH1, FOLR2, FUCA2, FZR1, GBP1, GBP4, GCM1, GCNT1, GCSAML, GDF7, GDI2, GDPGP1, GEMIN7, GET3, GFPT2, GGCT, GHDC, GJC2, GLI4, GLRX3, GLYCTK, GMFG, GMPR, GMPR2, GMPS, GNG5, GNGT2, GOLGA8B, GON7, GPI, GPR155, GPR18, GPR34, GPS2, GPSM1, GRIN2C, GRSF1, GSR, GSTO1, GTF3C2, GTF3C6, GTSF1, GZMA, GZMB, H2AC6, H2BC12, H2BC5, HACD4, HARS2, HAUS1, HCLS1, HDAC10, HDC, HDDC2, HDX, HERC5, HERC6, HEXB, HIC2, HIGD1A, HIKESHI, HIP1R, HLX, HMGN4, HNRNPA3, HNRNPR, HPRT1, HPS3, HSCB, HSD11B1, HSD17B13, HSPA2, HTATIP2, HYI, IBA57, ICMT, IDH2, IER3IP1, IFI27, IFI35, IFI44, IFI44L, IFI6, IFIH1, IFIT1, IFIT3, IFITM1, IFITM2, IGBP1, IGFBP7, IGFL2, IKZF4, IL12RB1, IL21R, IL2RA, IL2RG, IL34, IL4, ING5, INPP5A, IRGQ, ISG15, ISOC2, ITPA, JMJD7-PLA2G4B, JPT1, KARS1, KATNIP, KCNAB3, KDM1B, KDM6B, KHNYN, KIAA2013, KIF20A, KIF3B, KLHDC7B, KMT5C, KRT86, LAG3, LAMP3, LAMTOR2, LAP3, LCP1, LETM2, LGALS3BP, LGALS9, LHFPL6, LIME1, LINGO3, LMAN1, LMBR1L, LMNTD2, LPAR3, LPGAT1, LRP3, LRRC20, LRRC37B, LRRC4B, LSM14A, LUC7L2, LY6E, LY96, LYPLA1, LYRM1, MADD, MAFK, MAP2K7, MAP3K4, MAPK9, MAPKAPK3, MATN1, MAU2, MCTS1, MCUR1, MDFIC, ME2, MEA1, MEGF6, MEGF9, MELK, METTL5, MFF, MFHAS1, MICB, MIGA2, MIPEP, MLC1, MNMIP1, MRPL24, MRPS11, MRPS18B, MSN, MSRB2, MT3, MTHFD1L, MTSS2, MX1, MYCBP, MYH3, MYL12A, N4BP3, NABP2, NALF2, NAXD, NCEH1, NCF2, NCR3LG1, NDRG4, NDUFA11, NDUFA12, NDUFB10, NDUFB5, NEDD8, NEFH, NEIL1, NEXN, NFKB2, NFKBID, NFRKB, NLRP1, NLRP6, NME7, NMI, NQO1, NRDC, NRDE2, NT5C3A, NT5DC1, NTN1, NUDT5, NUTF2, NXT2, OAS1, OAS2, OAS3, OPTN, OSTF1, OSTM1, OTOF, OXCT1, OXT, P2RY11, P4HA1, PA2G4, PAPSS1, PAQR4, PARK7, PARN, PARP9, PBX4, PCBD1, PCGF3, PCGF6, PCK2, PDAP1, PDCD10, PDCD2, PDE6D, PDGFA, PDGFRB, PDIA6, PDZD11, PDZD2, PEA15, PECR, PFDN4, PFKFB3, PFKP, PFN1, PGAM1, PGGHG, PGM3, PHB1, PHLDA3, PHLDB3, PHRF1, PIGX, PIK3R3, PILRB, PIN4, PIP4K2A, PITPNA, PKD1, PLAAT4, PLAT, PLEKHH2, PLGRKT, PLIN4, PLK3, PLOD1, PLSCR1, PMFBP1, PMP22, PMVK, PNPLA2, PNPT1, POC1B, POFUT2, POLR3E, POLR3K, PPA1, PPAN, PPP1CA, PPP1CC, PPP3CB, PRAF2, PRDX1, PRDX4, PRDX6, PRF1, PRPS2, PRPSAP1, PRR13, PRR5L, PRRT2, PRSS36, PRSS53, PSAT1, PSMA5, PSMC5, PSMD14, PSMD4, PSME1, PSME2, PTGDR, PTGER2, PTGER3, PTH2R, PTP4A2, PTPA, PTPN18, PTPN9, PWP2, PXDN, PYCARD, QSOX2, R3HDM1, RAB11FIP3, RAB3A, RAC3, RAD18, RAD51C, RALB, RANBP3, RANGAP1, RASGRP2, RB1, RBBP7, RBM20, RBM34, RBM47, RBM5, RCAN1, RCBTB2, REEP5, RETN, RGCC, RHOA, RHOT1, RHOU, RIC3, RMND1, RNF166, RNF216, RNF44, RPS6KA1, RRAD, RRAGC, RRP8, RSAD2, RTN2, RTN3, RWDD4, RXYLT1, RYBP, SAFB2, SAMD3, SAMD9L, SAMHD1, SAMTOR, SART3, SBNO2, SCAF1, SCARF2, SCIMP, SCP2, SEC11A, SEC14L2, SEC31A, SEC63, SELENOO, SEMA4C, SEMA7A, SEPTIN7, SERPINB6, SET, SETD3, SFXN1, SH3BGRL, SHISA5, SHMT2, SIGMAR1, SIK3, SKA2, SKIL, SLAMF7, SLC23A3, SLC25A20, SLC25A24, SLC25A29, SLC25A46, SLC25A53, SLC29A1, SLC35B2, SLC35B3, SLC38A3, SLC5A6, SLC66A3, SLC9A3, SLFNL1, SMAGP, SMKR1, SMPD4, SMPDL3B, SMS, SMURF1, SNRPE, SNX6, SP100, SP110, SP140, SPAG4, SPAG6, SPATA2L, SPATS2L, SPCS2, SPDYA, SPON2, SPTBN4, SPTLC2, SQOR, SRD5A1, SRI, SRM, STAMBP, STARD3NL, STAT1, STRADB, STX8, SUSD1, SYCE1L, SYNE4, TAF1C, TALDO1, TBC1D10A, TBCA, TBK1, TCEA1, TCTA, TEKTIP1, TFDP1, THOC7, TLR5, TM6SF1, TM7SF3, TMC8, TMEM101, TMEM126B, TMEM184A, TMEM259, TMEM273, TMSB4X, TMT1A, TNFSF14, TNNT1, TNNT3, TOR2A, TOR3A, TPM3, TPP1, TRABD, TRAFD1, TRAPPC1, TRAPPC3, TREX1, TRIM35, TRIM69, TRIP4, TRMU, TRPM5, TRPM6, TSHZ3, TSSK6, TST, TTC1, TUBA4B, TXN, TXNDC12, TYMP, UBA2, UBA3, UBE2E1, UBE2L3, UBE2L6, UCHL1, UCHL5, UEVLD, UGP2, ULK1, UNKL, UPB1, USB1, USP11, USP18, USP36, UVSSA, VAC14, VAMP8, VDAC3, VIM, VIT, VPS26C, WBP1, WDR74, WDR91, WNT1, WNT11, XAB2, XAF1, XPOT, XRCC4, XRCC5, YIPF1, YPEL3, ZBTB17, ZBTB3, ZDHHC11B, ZDHHC3, ZFAND1, ZFP37, ZFYVE27, ZMAT5, ZMYND12, ZNF274, ZNF316, ZNF335, ZNF500, ZNF506, ZNF570, ZNF697, ZSCAN18, ZSCAN22
